Source: Rummagene, which extracts columns of genes from supplementary tables. Genes are given as human symbols even where the study used another organism, and not in the table's order.

Genes (16): MAPK1, KRAS, FAT1, TP53, TBL1XR1, CASP8, JAK2, ARID2, BRD4, KMT2C, ARID1A, BAP1, DDX3X, STK11, MYH9, SPEN
Column: mmc1.pdf-1-SMAD3

Genes (6): NRAS, ARID2, IDH1, CDKN1A, KIT, LRP1B
Column: mmc1.pdf-2-Unnamed_3

Genes (5): ARID1A, TP53, KRAS, PIK3R1, PIK3CA
Column: mmc1.pdf-2-Unnamed_7

Genes (9): CTNNB1, ERBB3, PIK3CA, RHOA, TP63, FBXW7, POT1, ERBB4, ATM
Column: mmc1.pdf-5-CDH1

Genes (10): FBXW7, PTEN, FAM135B, CDKN2A, NFE2L2, RB1, KEAP1, ZEB1, COL3A1, APC
Column: mmc1.pdf-5-ZNF479

Paper: PMC11733820
